Source: Rummagene, which extracts columns of genes from supplementary tables. Genes are given as human symbols even where the study used another organism, and not in the table's order.

Genes (28): ACADL ACADM ACOX1 ACSL1 ACSL5 ANGPTL4 APOC3 APOE ATF4 BAX CAT CCND2 CPT1A CPT2 CYP27A1 CYP4A11 CYP7A1 DNMT1 EHHADH FOXA2 G6PC1 G6PC3 GADD45A GADD45G MMP9 PCK1 PDK4 RUVBL1
Column: Data_Sheet_1.docx-2-AMPK_signature_genes
Caption: in cancer, we established a modeling framework that couples gene regulation with metabolic pathways [**Supplementary Figure 1**]  Click here for additional data file

Genes (28): ALDH4A1 ALDOA BHLHE40 BNIP3 CA9 CCNB1 DDIT4 EGLN3 EPRS1 ETS1 HNF4A IVNS1ABP KDM3A MECOM MXD1 ONECUT2 PCK2 PGK1 PRMT1 SERPINE1 SSRP1 STC2 TFRC TGFB3 TMEFF1 TMEM45A TOB1 VEGFA
Column: Data_Sheet_1.docx-2-HIF-1_signature_genes
Caption: in cancer, we established a modeling framework that couples gene regulation with metabolic pathways [**Supplementary Figure 1**]  Click here for additional data file

Genes (11): ACAD9 ACADVL ACO2 CS FH IDH1 MDH1 OGDH PC SDHA SDHC
Column: Data_Sheet_1.docx-3-TCA
Caption: in cancer, we established a modeling framework that couples gene regulation with metabolic pathways [**Supplementary Figure 1**]  Click here for additional data file

Genes (10): ACAA1 ACAA2 ACAD8 ACADS CD36 ECHS1 GCDH HADH IVD SLC25A20
Column: Data_Sheet_1.docx-3-FAO
Caption: in cancer, we established a modeling framework that couples gene regulation with metabolic pathways [**Supplementary Figure 1**]  Click here for additional data file

Genes (11): ACAD10 ACADSB ENO1 GAPDH GPI HK1 PDHA1 PFKM PGAM2 PKM TPI1
Column: Data_Sheet_1.docx-3-Glycolysis
Caption: in cancer, we established a modeling framework that couples gene regulation with metabolic pathways [**Supplementary Figure 1**]  Click here for additional data file

Paper: PMC7457027
